Source: Rummagene, which extracts columns of genes from supplementary tables. Genes are given as human symbols even where the study used another organism, and not in the table's order.

Genes (29): CFB DDX60 FABP5 HELZ2 HLA-C ICAM1 IFIH1 IFIT1 IFIT2 IFIT3 ISG15 KSR1 LGALS3BP LGALS7 MX1 MX2 OAS1 OAS2 OAS3 OASL PARP14 RIGI RSAD2 S100A8 SAMD9 STAT1 STAT2 TRANK1 WARS1
Column: 10549_2015_Article_3443.nxml--Symbols
Caption: etoposide, as well as the ones exclusively belonging to either Doxo-KSR1 or Etop-KSR1 (Fig. **2**)  A list of top 30 proteins that are significantly regulated by KSR1 overexpression in the presence of etoposideOAS2MX1IFIT1IFIT2DDX58OAS3HLA-CKSR1CFBISG15IFIH1IFIT3SPRR2CDDX60HELZ2MX2WARSICAM1PARP14FABP5SAMD9OAS1STAT1LGALS3BPLGALS7S100A8RSAD2TRANK1OASLSTAT2

Genes (1728): AARS1 AARS2 ABAT ABCA2 ABCA3 ABCB6 ABCC1 ABCC3 ABCC5 ABCD3 ABCE1 ABCF1 ABCF2 ABHD11 ACAA2 ACACA ACAD9 ACADVL ACAT1 ACAT2 ACBD3 ACIN1 ACKR3 ACLY ACO1 ACO2 ACOT7 ACOT9 ACSL1 ACSL3 ACTA1 ACTBL2 ACTG1 ACTL6A ACTN1 ACTN4 ACTR1A ACTR2 ACTR3 ADAM15 ADAM9 ADAR ADH5 ADK ADNP ADRM1 AFG3L2 AGL AGO2 AGPAT3 AGR2 AGRN AHCY AHNAK AHNAK2 AHSA1 AIFM1 AIMP2 AKAP1 AKAP8 AKAP8L AKAP9 AKR1C2 ALCAM ALDH16A1 ALDH18A1 ALDH1B1 ALDH3A2 ALDH4A1 ALDH6A1 ALDH7A1 ALDH9A1 ALDOA ALDOC ALG1 ANAPC1 ANK3 ANKFY1 ANKRD17 ANKRD28 ANO10 ANP32B ANP32E ANXA2 ANXA5 ANXA6 AP1B1 AP1G1 AP1M2 AP1S1 AP2A1 AP2A2 AP2B1 AP2M1 AP3B1 AP3D1 APEH APEX1 API5 APLP2 APMAP APOB APP AQR ARAP1 ARCN1 ARF1 ARF4 ARF5 ARFGEF1 ARFGEF2 ARFGEF3 ARHGAP1 ARHGAP35 ARHGDIA ARHGEF1 ARHGEF2 ARID2 ARID4B ARL1 ARL6IP5 ARL8B ARPC1A ARPC1B ARPC2 ARPC4-TTLL3 ASCC2 ASCC3 ASH2L ASNS ASPH ASS1 ATAD3B ATF7IP ATIC ATL3 ATP13A1 ATP1A1 ATP1B1 ATP1B3 ATP2A2 ATP2A3 ATP2B1 ATP2C1 ATP5F1A ATP5F1B ATP5F1C ATP5MF ATP5PB ATP5PD ATP5PO ATP6AP1 ATP6V0A2 ATP6V1A ATP9A ATRN ATXN2L BAG3 BAG6 BASP1 BAZ1A BCAM BCAP31 BCAS1 BCLAF1 BIRC6 BMS1 BOD1L1 BOP1 BPTF BRD4 BTAF1 BUB3 C1QBP CA12 CA2 CACYBP CAD CALM3 CALR CALU CAND1 CANX CAP1 CAPN1 CAPRIN1 CAPZA1 CAPZB CARM1 CARS1 CASK CAT CC2D1A CCAR1 CCAR2 CCDC47 CCDC6 CCT2 CCT3 CCT4 CCT5 CCT6A CCT7 CCT8 CD151 CD276 CD44 CD47 CD63 CDC37 CDC42 CDC42BPB CDC42BPG CDC5L CDC7 CDH1 CDIPT CDK11A CDK12 CDS2 CEACAM1 CEBPZ CELSR2 CEMIP2 CEPT1 CERS2 CERS5 CFL1 CGN CHD3 CHD4 CHD8 CHERP CHORDC1 CIP2A CIT CKAP4 CKAP5 CKMT1A CLDN3 CLIC1 CLIC3 CLIP1 CLN3 CLN6 CLPTM1 CLPTM1L CLPX CLTC CLTCL1 CLUH CMTR1 CNBP CNDP2 CNIH4 CNNM4 CNOT1 CNOT12 COG1 COG3 COL18A1 COPA COPB1 COPB2 COPE COPG1 COPG2 COPS3 CORO1B CORO1C CORO7 COX4I1 CPD CPNE3 CPSF1 CPSF2 CPSF6 CPT1A CREBBP CROCC CS CSDE1 CSE1L CSRP1 CSTB CTCF CTNNA1 CTNNA2 CTNNB1 CTNND1 CTPS1 CTR9 CTSD CTTN CUL1 CUL2 CUL3 CUL4B CUX1 CYB561 CYB5R3 CYBA CYC1 CYCS CYFIP1 CYFIP2 DAD1 DAG1 DARS1 DARS2 DAZAP1 DBN1 DCAF1 DCD DCPH1 DCTN1 DDB1 DDOST DDR1 DDRGK1 DDX1 DDX17 DDX18 DDX19B DDX21 DDX23 DDX24 DDX27 DDX39A DDX39B DDX3X DDX42 DDX46 DDX5 DDX54 DDX6 DDX60 DDX60L DECR1 DERL1 DGAT1 DHCR24 DHCR7 DHTKD1 DHX15 DHX16 DHX29 DHX30 DHX36 DHX37 DHX38 DHX57 DHX9 DIAPH1 DIDO1 DIP2B DIS3 DLAT DLD DLG1 DLST DNAAF5 DNAJA1 DNAJB11 DNAJC10 DNAJC13 DNAJC3 DNM1L DNM2 DNMT1 DNPEP DOCK5 DOCK6 DOCK7 DOLK DOLPP1 DOP1B DPAGT1 DPP3 DSG2 DSP DST DSTN DTX3L DYNC1H1 DYNC1I2 DYNLT3 EBP ECE1 ECHS1 ECI1 ECPAS EDC4 EDEM3 EEA1 EEF1A1 EEF1A2 EEF1B2 EEF1D EEF1G EEF2 EFTUD2 EHD1 EHMT1 EHMT2 EI24 EIF2AK2 EIF2S1 EIF2S2 EIF2S3 EIF3A EIF3B EIF3C EIF3D EIF3E EIF3F EIF3G EIF3H EIF3L EIF3M EIF4A1 EIF4A3 EIF4B EIF4G1 EIF4G2 EIF5 EIF5A EIF5B ELAC2 ELAPOR1 ELOVL1 ELOVL5 ELOVL7 ELP1 EMC1 EML4 ENO1 ENPP1 EP400 EPB41L2 EPCAM EPHA2 EPHB4 EPHX1 EPPK1 EPRS1 EPS15L1 EPS8L1 ERAP1 ERBB2 ERC1 ERCC3 ERGIC1 ERLIN2 ERMP1 ERO1A ERP29 ERP44 ESYT1 ESYT2 ETF1 ETFA ETFB EVPL EWSR1 EXOC1 EXOC2 EXOC4 EXOSC10 EZR F11R FAF2 FAM120A FAM8A1 FAM91A1 FANCD2 FANCI FARSA FASN FASTKD4 FAT1 FBP1 FECH FEN1 FERMT2 FH FHIP2A FKBP15 FKBP4 FLII FLNA FLNB FLNC FN1 FOCAD FREM2 FTH1 FTL FTSJ3 FUBP1 FUCA2 FUS FUT8 FXR2 FYCO1 G3BP1 G3BP2 G6PD GAA GAK GALNT3 GAN GANAB GAPDH GAPVD1 GART GBA1 GBF1 GCC1 GCC2 GCN1 GDI1 GDI2 GEMIN4 GEMIN5 GFM1 GFPT1 GGCX GHITM GIGYF2 GLA GLB1 GLG1 GLRX3 GLUD1 GMPS GNA13 GNAI3 GNAS GNB2 GNPNAT1 GNPTAB GNS GOLGA1 GOLGA2 GOLGA3 GOLGA4 GOLGA5 GOLGB1 GOLIM4 GOLT1B GORASP2 GOT1 GOT2 GPAA1 GPD2 GPHRA GPI GPR107 GPR108 GPRC5A GREB1 GRIPAP1 GRN GSK3B GSPT1 GSR GSTM3 GTF2I GTF3C1 GTF3C2 GTF3C3 GTF3C4 GYG1 GYS1 H1-2 H1-4 H1-5 H2AX H2BC18 H4C1 HACD2 HACD3 HACL2 HADH HADHA HADHB HARS1 HAT1 HBA1 HCFC1 HDAC2 HDGF HDLBP HEATR1 HEATR5A HEATR5B HEATR6 HECTD1 HELZ HELZ2 HERC2 HERC4 HEXA HGS HID1 HIP1 HIP1R HK1 HK2 HLA-A HLA-C HM13 HMGB1 HMGCS1 HMOX2 HNRNPA1 HNRNPA2B1 HNRNPA3 HNRNPAB HNRNPC HNRNPD HNRNPF HNRNPH1 HNRNPH2 HNRNPH3 HNRNPK HNRNPL HNRNPM HNRNPR HNRNPU HNRNPUL1 HNRNPUL2 HOOK1 HP1BP3 HSD17B10 HSD17B4 HSDL1 HSP90AA1 HSP90AB1 HSP90B1 HSPA1A HSPA4 HSPA4L HSPA5 HSPA6 HSPA8 HSPA9 HSPB1 HSPD1 HSPE1 HSPH1 HTATSF1 HTT HUWE1 HYOU1 IARS1 IARS2 ICAM1 IDE IDH1 IDH2 IFIH1 IFIT1 IFIT2 IFIT3 IGF1R IGF2R IGSF3 ILF2 ILF3 IMMT IMPDH2 INF2 INPP4B INPPL1 INTS1 INTS2 INTS3 INTS6 INTS7 INTS8 IPO4 IPO5 IPO7 IPO8 IPO9 IQGAP1 IQGAP3 IRF2BPL ISG15 ISOC1 ITFG1 ITGA2 ITGA3 ITGA5 ITGAV ITGB1 ITGB4 ITGB5 ITPR2 ITPR3 IVD IWS1 JAGN1 JAK1 JUP KARS1 KATNAL2 KDELR1 KDELR2 KDM1A KDM3B KHDRBS1 KHSRP KIF11 KIF1C KIF21A KIF4A KIF5B KMT2B KNTC1 KPNA2 KPNA4 KPNB1 KRI1 KRT18 KRTCAP2 KSR1 KTN1 KYNU L1CAM LAD1 LAMA5 LAMB2 LAMC1 LAMP1 LAMP2 LAMP3 LAP3 LARP1 LARP4 LARP4B LARS1 LARS2 LAS1L LASP1 LBR LCLAT1 LCP1 LDAF1 LDHA LDLR LEMD3 LEO1 LETM1 LGALS1 LGALS3 LGALS3BP LIG1 LIG3 LIMA1 LLGL2 LMAN2 LMBRD1 LMF2 LMNA LMNB1 LNPEP LONP1 LPCAT1 LPCAT3 LRBA LRCH3 LRPPRC LRRC47 LRRC59 LRRFIP1 LRSAM1 LSS LTA4H LTN1 LUC7L2 LXN LYAR LYPD3 LZIC M6PR MACF1 MAGED2 MAGT1 MAL2 MAN1B1 MAN2A1 MAN2A2 MANBA MAP1S MAP4 MARCHF5 MAT2A MATR3 MBOAT7 MC1R MCCC2 MCM2 MCM3 MCM4 MCM5 MCM6 MCM7 MDH1 MDH2 MDN1 ME1 MED1 MED12 MED14 MED23 MEGF9 MESD MGAT5 MGST1 MGST3 MIA2 MIA3 MIF MLEC MMS19 MOGS MON2 MORC2 MOV10 MPDU1 MPHOSPH10 MROH1 MRPL37 MSH2 MSH3 MSH6 MSMO1 MT-ATP6 MT-CO1 MT-CO3 MT-CYB MT-ND1 MT-ND4 MT-ND5 MTA2 MTCH1 MTHFD1 MTHFD1L MTOR MTR MTREX MUC1 MUC5AC MUC5B MVP MX1 MYADM MYBBP1A MYH10 MYH14 MYH9 MYL12B MYL6 MYO18A MYO1B MYO1C MYO1D MYO1E MYO5A MYO5B MYO5C MYO6 MYOF NAA15 NAA25 NACA NAGLU NAMPT NANS NAP1L1 NAP1L4 NARS1 NASP NAT10 NBAS NBEAL2 NCAM2 NCAPD2 NCAPD3 NCAPG NCAPG2 NCBP1 NCKAP1 NCSTN NDC1 NDEL1 NDUFS1 NDUFS2 NDUFV1 NEDD8 NELFB NEMF NFKB2 NHERF1 NIBAN2 NLRC3 NMD3 NME1 NME1-NME2 NMT1 NNT NOC2L NOC3L NOL6 NOL9 NOLC1 NOM1 NOMO2 NOMO3 NONO NOP2 NOP9 NOTCH2 NOTCH3 NPC1 NPEPPS NPLOC4 NPM1 NQO1 NRBP1 NRCAM NRDC NRP1 NSDHL NSF NSUN2 NT5C2 NT5DC1 NUCB1 NUCB2 NUCLEOLIN NUDC NUMA1 NUP107 NUP133 NUP155 NUP160 NUP188 NUP205 NUP210 NUP214 NUP93 NUP98 OAS1 OAS2 OAS3 OASL OAT OGA OGDH OGFR OGT OLA1 OPA1 OPLAH OS9 OSBP OSBPL8 OSTC OTUB1 OXSR1 P4HA1 P4HB PA2G4 PABPC1 PAFAH1B1 PAICS PAK2 PAPOLA PAPSS1 PAPSS2 PARP1 PARP14 PARP4 PARP9 PBRM1 PBXIP1 PC PCBP1 PCBP2 PCK2 PCNA PCYOX1 PDCD11 PDCD6IP PDHA1 PDIA3 PDIA4 PDIA6 PDPR PDS5A PDS5B PDXDC1 PDXK PEBP1 PELP1 PEPD PFAS PFKL PFKP PFN1 PGAM1 PGAM5 PGD PGK1 PGM2 PHB1 PHB2 PHF2 PHGDH PHKA1 PI4KA PICALM PIEZO1 PIGU PIK3C2A PIK3C2B PIK3R4 PIP4K2C PITRM1 PKM PKN1 PKP3 PLAA PLCB3 PLCG1 PLEC PLOD2 PLOD3 PLRG1 PLXNA1 PLXNB2 PML PMPCA PNN PNPLA6 PNPT1 PODXL POGZ POLA1 POLD1 POLE POLG POLR1A POLR2A POLR2B POLR3A POLRMT POP1 POR PPA1 PPA2 PPAN PPIA PPIB PPL PPM1G PPP1CA PPP1R10 PPP1R12A PPP2CA PPP2R1A PPP2R5E PPP3CA PPP4R3A PPP6R1 PPP6R3 PRDX1 PRDX2 PRDX3 PRDX4 PRDX5 PRDX6 PREX1 PRKAR2A PRKCSH PRKDC PRMT1 PRMT5 PRP4K PRPF19 PRPF3 PRPF4 PRPF40A PRPF40B PRPF6 PRPF8 PRRC2A PRRC2C PRXL2A PSAP PSMA1 PSMA4 PSMA5 PSMA6 PSMA7 PSMB1 PSMB3 PSMB5 PSMC1 PSMC2 PSMC3 PSMC4 PSMC5 PSMC6 PSMD1 PSMD11 PSMD12 PSMD2 PSMD3 PSMD4 PSMD5 PSMD6 PSMD7 PSME1 PSME2 PSME4 PSPC1 PTBP1 PTDSS1 PTGES3 PTGFRN PTMA PTPA PTPN1 PTPN23 PTPRF PTPRJ PTPRK PTRH2 PUF60 PXDN PYGB QSOX1 QSOX2 RAB10 RAB11A RAB14 RAB1A RAB1B RAB21 RAB2A RAB32 RAB35 RAB3A RAB3D RAB3GAP1 RAB3GAP2 RAB5C RAB6B RAB7A RAB8A RABGAP1 RABL6 RAC1 RACK1 RAD23B RAD50 RALGAPB RAN RANBP2 RANBP6 RANGAP1 RAP1B RARS1 RB1 RBBP4 RBBP7 RBM10 RBM25 RBM28 RBM3 RBM39 RBMX RCC2 RCE1 RCN2 RCOR1 RDX REEP5 RELCH REPS1 RER1 RFC1 RHBDD2 RHEB RHOA RIF1 RIGI RNF20 RNF213 RNF40 RNH1 RNPEP RO60 ROCK1 ROCK2 RPL10 RPL10A RPL11 RPL12 RPL13 RPL13A RPL14 RPL15 RPL17 RPL18 RPL18A RPL19 RPL21 RPL22 RPL23 RPL24 RPL26 RPL27 RPL27A RPL28 RPL29 RPL3 RPL30 RPL31 RPL32 RPL34 RPL35 RPL35A RPL37A RPL4 RPL5 RPL6 RPL7A RPL8 RPL9 RPLP0 RPN1 RPN2 RPS10 RPS11 RPS13 RPS14 RPS16 RPS18 RPS19 RPS2 RPS20 RPS23 RPS24 RPS25 RPS26 RPS27 RPS27A RPS28 RPS3 RPS3A RPS4X RPS5 RPS6 RPS7 RPS8 RPS9 RPSA RRBP1 RRM1 RRP12 RRP1B RSL1D1 RTCB RTN3 RTN4 RTRAF RUVBL1 RUVBL2 S100A11 S100P SACK1H SACM1L SAFB SAFB2 SAMD9 SAMHD1 SART1 SART3 SBF1 SCAF11 SCAF4 SCAMP3 SCAMP4 SCARB2 SCCPDH SCD SCRIB SCRN1 SCYL1 SDC1 SDC4 SDE2 SDHA SEC13 SEC16A SEC22B SEC23A SEC23B SEC23IP SEC24A SEC24B SEC24C SEC24D SEC31A SEC61A1 SEC63 SEH1L SEL1L SELENBP1 SELENOI SEMA3C SEPTIN11 SEPTIN7 SEPTIN9 SERBP1 SERPINH1 SET SETDB1 SEZ6L2 SF1 SF3A1 SF3A2 SF3B1 SF3B2 SF3B3 SFN SFPQ SFSWAP SFT2D2 SFXN1 SGPL1 SH3GLB2 SHMT2 SHTN1 SIN3A SIN3B SKIC2 SKIC3 SLC12A2 SLC12A9 SLC16A7 SLC19A1 SLC1A5 SLC25A1 SLC25A10 SLC25A11 SLC25A13 SLC25A24 SLC25A3 SLC25A4 SLC25A5 SLC25A6 SLC27A1 SLC27A2 SLC27A3 SLC27A4 SLC2A1 SLC2A4 SLC30A6 SLC35A1 SLC35B1 SLC35B2 SLC35E1 SLC35F6 SLC38A1 SLC38A2 SLC39A1 SLC3A2 SLC44A1 SLC44A2 SLC4A1AP SLC4A2 SLC4A7 SLC50A1 SLC5A6 SLC61A1 SLC66A3 SLC6A14 SLC75A1 SLC7A1 SLC7A2 SLC7A5 SLC9A1 SLFN5 SLITRK1 SLK SLTM SMAGP SMARCA2 SMARCA4 SMARCA5 SMARCAD1 SMARCC1 SMARCC2 SMARCD2 SMC1A SMC2 SMC3 SMC4 SMCHD1 SMG1 SMG8 SMPD4 SMU1 SND1 SNRNP200 SNRNP70 SNRPD1 SNRPD3 SOAT1 SOD2 SON SORT1 SPAG9 SPATS2L SPCS1 SPPL2A SPTAN1 SPTBN1 SPTBN2 SPTLC1 SQLE SQOR SQSTM1 SRD5A3 SRGAP1 SRP54 SRP68 SRP72 SRPK1 SRPK2 SRRM1 SRRM2 SRRT SRSF4 SSB SSBP1 SSH3 SSR3 SSR4 ST13 ST14 STAG2 STARD10 STAT1 STAT2 STAT3 STIP1 STK10 STK11IP STOM STOML2 STRIP1 STRN STRN3 STRN4 STT3A STT3B STXBP2 SUCLG2 SUGP2 SUPT16H SUPT5H SUPT6H SURF4 SWAP70 SYCP1 SYMPK SYNCRIP SYNE2 SYPL1 SYT7 SYTL2 SYVN1 TADA2B TAGLN2 TALDO1 TAOK3 TAP1 TAP2 TARDBP TARS1 TBC1D10B TBC1D9B TBCD TBL2 TCAF1 TCERG1 TCIRG1 TCOF1 TCP1 TECR TEX10 TFE3 TFG TFRC TGOLN2 THEM6 THOC2 THRAP3 THUMPD1 TIMELESS TJP1 TJP2 TJP3 TKFC TKT TLCD1 TLN1 TM7SF2 TM9SF1 TM9SF2 TM9SF3 TM9SF4 TMBIM6 TMCO1 TMED10 TMED2 TMED3 TMED9 TMEM106B TMEM120A TMEM128 TMEM132A TMEM14C TMEM164 TMEM165 TMEM167A TMEM205 TMEM245 TMEM33 TMEM43 TMEM63A TMEM87A TMPO TMTC3 TMX1 TMX2 TNPO1 TNPO2 TNPO3 TOMM40 TOMM70 TOP1 TOR1AIP1 TP53I11 TPBG TPI1 TPM1 TPM3 TPM4 TPP2 TPR TPRN TPT1 TRAM1 TRAP1 TRIM16 TRIM24 TRIM25 TRIM28 TRIM33 TRIP11 TRIP12 TRMT1L TRNT1 TRPM4 TRPS1 TRRAP TSR1 TTC17 TTLL12 TTN TUBA1A TUBA1C TUBB TUBB2A TUBB4A TUBB4B TUBB8 TUBGCP2 TUFM TWF1 TXN TXNDC5 TXNIP TXNRD1 U2AF1 U2AF2 U2SURP UACA UBA1 UBA2 UBA6 UBE2N UBE2O UBE3A UBE3C UBE4A UBE4B UBQLN1 UBQLN4 UBR2 UBR4 UBR5 UBTF UBXN1 UBXN4 UFL1 UGDH UGGT1 UGP2 UHRF1 UNC13D UNC45A UNC93B1 UPF1 UPF2 UQCR10 UQCRC1 UQCRC2 URB1 URB2 USO1 USP10 USP11 USP14 USP15 USP32 USP34 USP47 USP48 USP5 USP7 USP8 USP9X UTP20 UTRN VAPA VAPB VARS1 VASP VAV2 VCL VCP VDAC1 VDAC2 VGF VIM VIRMA VKORC1 VKORC1L1 VMP1 VPS13A VPS13B VPS13C VPS18 VPS35 VPS35L VPS45 VWA8 WAPL WARS1 WASHC4 WASHC5 WBP11 WDHD1 WDR1 WDR11 WDR26 WDR33 WDR82 WDR90 WFS1 WIZ XAB2 XPO1 XPO4 XPO5 XPO7 XPOT XRCC5 XRCC6 XRN1 XRN2 YARS1 YBX1 YIPF3 YIPF6 YKT6 YLPM1 YWHAB YWHAE YWHAG YWHAH YWHAQ YWHAZ ZC3H18 ZC3H4 ZCCHC8 ZFR ZMPSTE24 ZMYM2 ZMYND8 ZNF217 ZNF385B ZNF638 ZNF687 ZNF853 ZNFX1 ZW10 ZYX
Column: 10549_2015_3443_MOESM4_ESM.xlsx-doxo_symb_csv-Unnamed_1
Caption: Supplementary material 4 (XLSX 3144 kb)

Genes (1811): AACS AARS1 AARS2 ABAT ABCA2 ABCB6 ABCC1 ABCC3 ABCC5 ABCD3 ABCE1 ABCF1 ABCF2 ABCG2 ABHD11 ABHD12 ACAA1 ACAA2 ACACA ACAD9 ACADVL ACAT1 ACAT2 ACBD3 ACIN1 ACKR3 ACLY ACO1 ACO2 ACOT7 ACOT9 ACSL1 ACSL3 ACTA1 ACTBL2 ACTG1 ACTL6A ACTN1 ACTN4 ACTR1A ACTR2 ACTR3 ADAM10 ADAM15 ADAM9 ADAR ADGRG1 ADH5 ADK ADNP ADRM1 AFG3L2 AGK AGO2 AGPAT3 AGR2 AGRN AHCY AHNAK AHSA1 AIFM1 AIMP2 AKAP1 AKAP8L AKAP9 AKR1C2 ALCAM ALDH16A1 ALDH18A1 ALDH1B1 ALDH3A2 ALDH4A1 ALDH5A1 ALDH7A1 ALDH9A1 ALDOA ALDOC ALG3 AMHR2 ANAPC1 ANK3 ANKFY1 ANKRD28 ANKRD52 ANP32A ANP32B ANXA2 ANXA5 ANXA6 AP1B1 AP1G1 AP1G2 AP1M1 AP1M2 AP1S1 AP2A1 AP2A2 AP2B1 AP2M1 AP3B1 AP3D1 APEH APEX1 API5 APLP2 APMAP APOB APP APRT AQR ARCN1 ARF1 ARF4 ARF5 ARFGEF1 ARFGEF2 ARFGEF3 ARHGAP1 ARHGAP19 ARHGAP35 ARHGDIA ARHGEF1 ARL1 ARL6IP5 ARL8B ARPC1B ARPC2 ARPC4-TTLL3 ASCC3 ASMTL ASNS ASPH ASS1 ATAD3B ATIC ATL2 ATL3 ATP13A1 ATP1A1 ATP1B1 ATP1B3 ATP2A2 ATP2A3 ATP2B1 ATP2C1 ATP5F1A ATP5F1B ATP5F1C ATP5PB ATP5PO ATP6AP1 ATP6V0A2 ATP6V0D1 ATP6V1A ATP9A ATR ATRN ATXN2L BAG3 BAG6 BASP1 BCAM BCAP31 BCAS1 BCLAF1 BIRC6 BMS1 BOD1L1 BPTF BRD1 BRIX1 BSCL2 BSG BTAF1 BUB3 BZW1 BZW2 C1QBP CA12 CA2 CACYBP CAD CALM3 CALR CALU CAND1 CANX CAP1 CAPN1 CAPRIN1 CAPZA1 CAPZA2 CAPZB CARM1 CARS1 CASK CAT CAV1 CBR1 CC2D1A CCAR1 CCAR2 CCDC47 CCT2 CCT3 CCT4 CCT5 CCT6A CCT7 CCT8 CD151 CD276 CD44 CD47 CD63 CD9 CDC37 CDC42 CDC42BPB CDC42BPG CDC5L CDC7 CDH1 CDIPT CDK11A CDK12 CDK9 CEACAM5 CEBPZ CELSR2 CEMIP2 CEPT1 CERS2 CFB CFL1 CGN CHAMP1 CHD3 CHD4 CHD6 CHERP CHORDC1 CIT CKAP4 CKAP5 CKMT1A CLIC1 CLIP1 CLN3 CLN6 CLPTM1 CLPTM1L CLTC CLTCL1 CLUH CMTR1 CNBP CNDP2 CNOT1 CNOT12 COG1 COG3 COL18A1 COLGALT1 COMT COPA COPB1 COPB2 COPE COPG1 COPG2 COPS3 CORO1B CORO1C CORO7 COX4I1 CPD CPNE1 CPNE3 CPSF1 CPSF2 CPSF6 CPT1A CREBBP CRIP2 CROCC CS CSDE1 CSE1L CSNK1A1 CSNK2A1 CSRP1 CSTF2 CSTF3 CTAGE4 CTBP1 CTCF CTNNA1 CTNNA2 CTNNB1 CTNND1 CTPS1 CTPS2 CTR9 CTSD CTTN CUL1 CUL3 CUL4B CUX1 CYB561 CYB5B CYB5R3 CYBA CYC1 CYCS CYFIP1 CYFIP2 DAAM1 DAD1 DAG1 DAP3 DARS1 DARS2 DAZAP1 DBF4B DBN1 DCAF1 DCPH1 DCPS DCTN1 DCTN2 DCTN4 DDB1 DDOST DDR1 DDRGK1 DDX1 DDX17 DDX18 DDX19A DDX21 DDX23 DDX24 DDX27 DDX39A DDX39B DDX3X DDX42 DDX46 DDX5 DDX54 DDX6 DDX60 DECR1 DEK DERL1 DGAT1 DHCR24 DHCR7 DHRS7 DHTKD1 DHX15 DHX16 DHX29 DHX30 DHX36 DHX37 DHX38 DHX9 DIAPH1 DIP2B DIS3 DLAT DLD DLST DNAAF5 DNAJA1 DNAJA2 DNAJB1 DNAJB11 DNAJC10 DNAJC13 DNAJC3 DNAJC5 DNM1L DNM2 DNMT1 DNPEP DOCK5 DOCK6 DOLK DOP1B DPM1 DPP3 DRG1 DSG1 DSP DST DSTN DYNC1H1 DYNC1I2 DYNLT3 EBP ECE1 ECH1 ECHS1 ECI1 ECPAS EDC4 EEA1 EEF1A1 EEF1A2 EEF1B2 EEF1D EEF1G EEF2 EFTUD2 EHD1 EHMT1 EHMT2 EIF2AK2 EIF2S1 EIF2S2 EIF2S3 EIF3A EIF3B EIF3C EIF3D EIF3E EIF3F EIF3G EIF3H EIF3I EIF3J EIF3L EIF3M EIF4A1 EIF4A3 EIF4B EIF4G1 EIF4G2 EIF5 EIF5A EIF5B ELAC2 ELAPOR1 ELOVL1 ELOVL5 ELOVL7 ELP1 EMC1 EML4 ENO1 ENPP1 EP400 EPB41L1 EPCAM EPHA2 EPHB4 EPHX1 EPPK1 EPRS1 EPS15L1 EPS8L2 ERAP1 ERBB2 ERC1 ERGIC1 ERH ERLIN2 ERMP1 ERO1A ERP29 ERP44 ESD ESRP2 ESYT1 ESYT2 ETF1 ETFA ETFB EVPL EWSR1 EXOC2 EXOC4 EXOC5 EXOSC10 EZR F11R FABP5 FAF2 FAM120A FAM8A1 FAM91A1 FANCD2 FANCI FARSA FARSB FASN FASTKD4 FAT1 FBP1 FDPS FDXR FEN1 FERMT2 FH FHIP2A FIS1 FKBP15 FKBP4 FLII FLNA FLNB FLNC FLVCR2 FMR1 FN1 FOCAD FREM2 FTH1 FTL FTSJ3 FUBP1 FUS FUT8 FXR1 FYCO1 G3BP1 G3BP2 G6PD GAA GAK GALNT3 GALNT6 GALNT7 GAN GANAB GAPDH GAPVD1 GART GATAD2A GATD3 GBA1 GBE1 GBF1 GBP1 GCC1 GCC2 GCN1 GDI1 GDI2 GEMIN4 GEMIN5 GFM1 GFPT1 GFRA1 GFUS GHITM GIGYF2 GIPC1 GLA GLB1 GLG1 GLOD4 GLRX3 GLS GLUD1 GMPS GNA13 GNAI2 GNAI3 GNAQ GNAS GNB1 GNB2 GNS GOLGA1 GOLGA2 GOLGA3 GOLGA4 GOLGA5 GOLGB1 GOLIM4 GOLPH3 GOLT1B GORASP2 GOT1 GOT2 GPAA1 GPD2 GPHRA GPI GPR107 GPS1 GRHPR GRN GRSF1 GSPT1 GSPT2 GSR GSS GSTM3 GSTP1 GTF2I GTF3C1 GTF3C3 GTF3C4 GTPBP4 GUSB GYG1 H1-2 H1-4 H2AX H2BC18 H4C1 HACD2 HACD3 HACL2 HADH HADHA HADHB HAT1 HCFC1 HDAC1 HDAC2 HDGF HDLBP HEATR1 HEATR5B HEATR6 HECTD1 HELZ2 HERC2 HEXA HGS HID1 HIP1 HIP1R HK1 HK2 HLA-A HLA-C HM13 HMGB1 HMGCS1 HMOX2 HNRNPA1 HNRNPA2B1 HNRNPA3 HNRNPAB HNRNPC HNRNPD HNRNPF HNRNPH1 HNRNPH2 HNRNPH3 HNRNPK HNRNPL HNRNPM HNRNPR HNRNPU HNRNPUL1 HNRNPUL2 HP1BP3 HSD17B10 HSD17B4 HSP90AA1 HSP90AB1 HSP90B1 HSPA1A HSPA4 HSPA4L HSPA5 HSPA6 HSPA8 HSPA9 HSPB1 HSPD1 HSPE1 HSPH1 HTATSF1 HTT HUWE1 HYOU1 IARS1 IARS2 ICAM1 IDE IDH1 IDH2 IDH3A IDH3B IFIH1 IFIT1 IFIT2 IFIT3 IGF1R IGF2R IGSF3 ILF2 ILF3 IMMT IMPDH2 INF2 INPP4B INPPL1 INTS1 INTS2 INTS3 INTS6 INTS7 IPO4 IPO5 IPO7 IPO9 IQGAP1 IQGAP3 IRF2BP2 IRF2BPL ISG15 ITFG1 ITGA2 ITGA3 ITGA5 ITGA6 ITGAV ITGB1 ITGB4 ITGB5 ITPR2 ITPR3 IWS1 JAGN1 JAK1 JUP KARS1 KATNAL2 KDELR1 KDELR2 KDM1A KDM5A KHDRBS1 KHSRP KIF11 KIF13A KIF1B KIF21A KIF4A KIF5B KIFBP KLC1 KMT5C KNTC1 KPNA1 KPNA2 KPNA3 KPNA4 KPNB1 KPRP KRT18 KRTCAP2 KSR1 KTN1 KYNU L1CAM LAMA5 LAMB2 LAMC1 LAMP1 LAMP2 LAP3 LARP1 LARP4 LARP7 LARS1 LAS1L LASP1 LCLAT1 LCP1 LDAF1 LDHA LDLR LEO1 LETM1 LGALS1 LGALS3 LGALS3BP LGALS7 LIG1 LIG3 LIMA1 LLGL2 LMAN1 LMAN2 LMF2 LMNA LMNB1 LMNB2 LNPEP LONP1 LPCAT1 LPCAT3 LRBA LRPAP1 LRPPRC LRRC47 LRRC59 LRRFIP1 LRSAM1 LSG1 LSS LTA4H LTN1 LUC7L2 LUC7L3 LXN LYAR LYPD3 LZIC M6PR MACF1 MAGED1 MAGED2 MAGT1 MAL2 MAN1A2 MAN1B1 MAN2A1 MAN2A2 MAP4 MAP7 MAP7D1 MAPK3 MARCKS MARK2 MAT2A MATR3 MAVS MBOAT7 MC1R MCCC1 MCCC2 MCM2 MCM3 MCM4 MCM5 MCM6 MCM7 MCMBP MDH1 MDH2 MDN1 ME1 MED12 MED23 MEGF9 MEPCE METAP2 MGST1 MGST3 MIA3 MIF MLEC MMS19 MOGS MON2 MORC2 MOV10 MPDU1 MRE11 MROH1 MRPL37 MRPS5 MRPS9 MSH2 MSH3 MSH6 MSMO1 MT-ATP6 MT-CO1 MT-CO2 MT-CO3 MT-CYB MT-ND1 MT-ND2 MT-ND4 MT-ND5 MTA2 MTCH2 MTDH MTHFD1 MTHFD1L MTOR MTREX MUC1 MUC5AC MUC5B MVP MX1 MX2 MYADM MYBBP1A MYH10 MYH14 MYH9 MYL6 MYO18A MYO1B MYO1C MYO1D MYO5A MYO5B MYO5C MYO6 MYOF NAA15 NAA25 NACA NAMPT NANS NAP1L1 NAP1L4 NAPA NARS1 NASP NAT10 NAV1 NBAS NBEAL2 NCAM2 NCAPD2 NCAPD3 NCAPG NCAPG2 NCAPH NCBP1 NCKAP1 NCSTN NDC1 NDUFA10 NDUFS1 NDUFS2 NDUFV1 NDUFV3 NEDD8 NELFB NEMF NFKB2 NHERF1 NHLRC2 NIBAN2 NIPSNAP1 NLN NMD3 NME1 NME1-NME2 NMT1 NNT NOC2L NOC3L NOL6 NOL9 NOLC1 NOM1 NOMO2 NOMO3 NONO NOP2 NOP9 NOTCH1 NOTCH2 NOTCH3 NPC1 NPEPPS NPLOC4 NPM1 NPTN NQO1 NRCAM NRDC NRP1 NSDHL NSF NSUN2 NT5C2 NT5DC1 NUCB2 NUCLEOLIN NUDC NUDT21 NUMA1 NUP107 NUP133 NUP155 NUP160 NUP188 NUP205 NUP210 NUP214 NUP85 NUP88 NUP93 NUP98 NXF1 OAS1 OAS2 OAS3 OASL OAT OGA OGDH OGFR OGT OLA1 OPA1 OS9 OSBP OSBPL8 OSTC OTUB1 OXSR1 P4HB PA2G4 PABPC1 PAFAH1B1 PAICS PAK2 PAK4 PAPSS1 PAPSS2 PARK7 PARP1 PARP14 PARP4 PARP9 PBRM1 PBXIP1 PC PCBP1 PCBP2 PCK2 PCNA PCYOX1 PCYT1A PCYT2 PDCD11 PDCD6IP PDE12 PDHA1 PDIA3 PDIA4 PDIA6 PDLIM1 PDPR PDS5A PDS5B PDXDC1 PDXK PEBP1 PELP1 PEPD PES1 PFAS PFKL PFKP PFN1 PGAM1 PGAM5 PGD PGK1 PGM2 PGM3 PGRMC1 PHB1 PHB2 PHF2 PHGDH PI4KA PICALM PIEZO1 PIGQ PIK3C2A PIK3R4 PIP4K2C PITRM1 PKM PKN1 PKP1 PLAA PLCB3 PLCG1 PLEC PLOD2 PLOD3 PLS1 PLS3 PLXNA1 PLXNB2 PMPCA PMPCB PNN PNP PNPLA6 PNPT1 PODXL POGZ POLA1 POLD1 POLE POLG POLR1A POLR1B POLR2A POLR2B POLR3A POLR3B POP1 POR PPA1 PPA2 PPFIBP1 PPIA PPIB PPL PPM1G PPP1CA PPP1CB PPP1R10 PPP1R12A PPP1R7 PPP2CA PPP2R1A PPP2R2A PPP2R5E PPP3CA PPP4R2 PPP4R3A PPP6R1 PPP6R3 PRAM1 PRDX1 PRDX2 PRDX3 PRDX4 PRDX6 PREB PREX1 PRKACA PRKAR1A PRKCD PRKCI PRKCSH PRKDC PRMT1 PRMT5 PRPF19 PRPF3 PRPF31 PRPF4 PRPF40A PRPF6 PRPF8 PRRC2A PRRC2C PRXL2A PSAP PSMA1 PSMA3 PSMA4 PSMA5 PSMA6 PSMA7 PSMB1 PSMB2 PSMB3 PSMB4 PSMB5 PSMC1 PSMC2 PSMC3 PSMC4 PSMC5 PSMC6 PSMD1 PSMD11 PSMD12 PSMD13 PSMD2 PSMD3 PSMD4 PSMD5 PSMD6 PSMD7 PSME1 PSME2 PSME4 PSPC1 PTBP1 PTCD1 PTCD3 PTDSS1 PTGES3 PTGFRN PTPN1 PTPN23 PTPRF PTPRJ PTPRK PTRH2 PUF60 PUS7 PWP1 PXDN PYGB QSOX1 QSOX2 RAB10 RAB11A RAB14 RAB1A RAB1B RAB21 RAB2A RAB35 RAB3A RAB3D RAB3GAP1 RAB3GAP2 RAB5A RAB5B RAB5C RAB6A RAB7A RAB8A RABGAP1 RABL6 RAC1 RACK1 RAD23B RAD50 RAE1 RALB RAN RANBP2 RANBP6 RANGAP1 RAP1B RARS1 RAVER1 RBBP5 RBBP6 RBBP7 RBM10 RBM25 RBM28 RBM39 RBM4 RBMX RCC2 RCE1 RCN2 RCOR1 RDX RECQL REEP5 RELCH RER1 RFC1 RHBDD2 RHOC RHOT2 RIF1 RIGI RNF20 RNF213 RNF40 RNH1 RNPEP RO60 ROCK1 ROCK2 RPL10 RPL10A RPL11 RPL12 RPL13 RPL13A RPL14 RPL15 RPL17 RPL18 RPL18A RPL19 RPL21 RPL22 RPL23 RPL23A RPL24 RPL26 RPL27 RPL27A RPL28 RPL29 RPL3 RPL30 RPL32 RPL34 RPL35 RPL36 RPL37A RPL38 RPL4 RPL5 RPL6 RPL7A RPL8 RPL9 RPLP0 RPLP1 RPN1 RPN2 RPRD2 RPS10 RPS11 RPS12 RPS13 RPS14 RPS15A RPS16 RPS17 RPS18 RPS19 RPS2 RPS20 RPS23 RPS24 RPS25 RPS26 RPS27 RPS27A RPS28 RPS3 RPS3A RPS4X RPS5 RPS6 RPS6KB1 RPS7 RPS8 RPS9 RPSA RRBP1 RRM1 RRM2 RRP1 RRP12 RRP1B RSAD2 RSL1D1 RTCB RTF2 RTN3 RTN4 RUFY1 RUVBL1 RUVBL2 S100A11 S100A8 S100P SACK1H SAE1 SAFB SAMD9 SAMHD1 SAMM50 SAR1B SART1 SART3 SCAF1 SCAF11 SCAF4 SCAMP3 SCAMP4 SCARB1 SCARB2 SCD SCFD1 SCRIB SCYL1 SCYL2 SDC1 SDC4 SDHA SEC11A SEC13 SEC16A SEC22B SEC23A SEC23B SEC23IP SEC24C SEC24D SEC31A SEC61A1 SEC62 SEC63 SEL1L SELENBP1 SELENOI SEMA3C SEMA4C SEPTIN11 SEPTIN7 SEPTIN8 SEPTIN9 SERBP1 SERPINB5 SERPINH1 SET SEZ6L2 SF1 SF3A1 SF3A2 SF3B1 SF3B2 SF3B3 SF3B4 SFN SFPQ SFXN1 SGPL1 SH3GLB2 SHMT1 SHMT2 SIN3A SKIC2 SKIC3 SLC12A2 SLC12A7 SLC16A7 SLC19A1 SLC1A5 SLC25A1 SLC25A10 SLC25A11 SLC25A13 SLC25A24 SLC25A3 SLC25A4 SLC25A5 SLC25A6 SLC27A2 SLC27A3 SLC27A4 SLC2A1 SLC30A6 SLC35A1 SLC35A2 SLC35B1 SLC35B2 SLC35E1 SLC35F6 SLC38A1 SLC38A2 SLC39A1 SLC39A7 SLC3A2 SLC44A1 SLC44A2 SLC4A1AP SLC4A7 SLC5A6 SLC61A1 SLC6A14 SLC75A1 SLC7A1 SLC7A2 SLC7A5 SLC9A1 SLFN5 SLK SMARCA2 SMARCA4 SMARCA5 SMARCC1 SMARCC2 SMC1A SMC2 SMC3 SMC4 SMCHD1 SMG1 SMG8 SMS SND1 SNRNP200 SNRNP70 SNRPA SNRPD1 SNRPN SNX1 SNX5 SNX6 SOD1 SOD2 SON SORT1 SPAG9 SPATS2L SPCS1 SPPL2A SPTAN1 SPTBN1 SPTBN2 SPTLC1 SPTLC2 SQLE SQOR SQSTM1 SRC SRGAP1 SRM SRP54 SRP68 SRP72 SRPRA SRPRB SRRM1 SRRM2 SRRT SRSF4 SSB SSBP1 SSH3 SSR1 SSR3 SSR4 ST13 STAG2 STARD10 STAT1 STAT2 STAT3 STIP1 STK10 STK11IP STOM STOML2 STRIP1 STT3A STT3B STUB1 STXBP2 STXBP3 SUCLA2 SUCLG2 SUPT16H SUPT5H SUPT6H SURF4 SYMPK SYNCRIP SYNE1 SYNE2 SYPL1 SYTL2 SYVN1 TAB3 TACSTD2 TADA2B TAGLN2 TALDO1 TAOK3 TAP1 TAP2 TARDBP TARS1 TARS2 TBC1D15 TBC1D9B TBCD TBL2 TCAF1 TCEA1 TCERG1 TCF25 TCOF1 TCP1 TECR TES TEX10 TFE3 TFG TFRC TGOLN2 THADA THAP9 THEM6 THOC2 THRAP3 TIMELESS TIMM50 TJP1 TJP2 TKT TLCD1 TLN1 TM7SF2 TM9SF1 TM9SF2 TM9SF3 TM9SF4 TMBIM6 TMCO1 TMED10 TMED2 TMED3 TMED9 TMEM106B TMEM120A TMEM128 TMEM132A TMEM14C TMEM164 TMEM165 TMEM205 TMEM214 TMEM245 TMEM33 TMEM41B TMEM43 TMEM87A TMEM87B TMF1 TMPO TMX1 TNPO1 TNPO2 TNPO3 TOMM40 TOMM70 TOP1 TOR1AIP1 TP53BP1 TP53I11 TPBG TPI1 TPM1 TPM3 TPM4 TPP2 TPR TPT1 TRAM1 TRANK1 TRAP1 TRAPPC9 TRIM16 TRIM25 TRIM28 TRIM33 TRIP11 TRIP12 TRMT1 TRMT10C TRNT1 TRPM4 TRPS1 TRRAP TSR1 TTLL12 TTN TUBA1C TUBAL3 TUBB TUBB4A TUBB4B TUBB8 TUFM TUT1 TUT7 TWF1 TXN TXNDC5 TXNL1 TXNRD1 TXNRD2 U2AF1 U2AF2 U2SURP UACA UBA1 UBA2 UBA6 UBE2N UBE2O UBE3A UBE3C UBE4A UBQLN1 UBQLN2 UBQLN4 UBR2 UBR4 UBR5 UBTF UBXN4 UFD1 UFL1 UGDH UGGT1 UGP2 UHRF1 UMPS UNC13D UNC45A UNC93B1 UPF1 UPF2 UQCRC1 UQCRC2 URB1 URB2 USO1 USP10 USP14 USP15 USP24 USP32 USP34 USP5 USP7 USP8 USP9X UTP20 UTRN VAPA VAPB VARS1 VARS2 VASP VAT1 VAV2 VCL VCP VDAC1 VDAC2 VIRMA VKORC1 VKORC1L1 VMP1 VPS13A VPS13C VPS18 VPS35 VPS35L VPS45 VTA1 VWA8 WARS1 WASHC4 WASHC5 WBP11 WDFY1 WDHD1 WDR1 WDR11 WDR26 WDR5 WDR82 WFS1 XPNPEP1 XPO1 XPO4 XPO5 XPO7 XPOT XRCC5 XRCC6 XRN2 YARS1 YBX1 YBX3 YIPF3 YKT6 YLPM1 YTHDF3 YWHAB YWHAE YWHAG YWHAH YWHAQ YWHAZ ZACN ZC3H18 ZC3H4 ZC3HAV1 ZFR ZMPSTE24 ZMYM2 ZMYND8 ZNF207 ZNF217 ZNF638 ZNF687 ZNF853 ZNFX1 ZW10 ZYX
Column: 10549_2015_3443_MOESM4_ESM.xlsx-etop_symb_csv-Symbols
Caption: Supplementary material 4 (XLSX 3144 kb)

Genes (50): APOB CUX1 DBN1 DDX60 DDX60L EIF2AK2 ELAPOR1 HBA1 HELZ2 HLA-C IFIH1 IFIT1 IFIT2 IFIT3 INF2 ISG15 KNTC1 LAP3 LGALS3BP LYAR MUC5B MVP MX1 NLRC3 NUMA1 OAS1 OAS2 OAS3 OASL PARP14 PARP9 PML RIGI SAMD9 SAMHD1 SPATS2L SRRM2 STAT1 STAT2 SWAP70 SYCP1 SYT7 TADA2B TAP1 TAP2 UBTF UHRF1 VIM WARS1 ZNFX1
Column: 10549_2015_3443_MOESM5_ESM.xlsx-Doxo_H_vs_L-Unnamed_1
Caption: Supplementary material 5 (XLSX 18 kb)

Genes (49): AGK APOB CSTF2 DBF4B DDX60 DSG1 EIF2AK2 ELAPOR1 FABP5 FAT1 GSTP1 HELZ2 HLA-C HNRNPA3 IFIH1 IFIT1 IFIT2 IFIT3 ISG15 KPRP LAP3 LGALS3BP LGALS7 MUC5AC MUC5B MVP MX1 MX2 OAS1 OAS2 OAS3 OASL PARP14 PARP9 PKP1 PRAM1 PTCD1 RIGI RSAD2 SAMD9 SAMHD1 SPATS2L STAT1 TAP1 TAP2 TRANK1 UNC93B1 ZNF207 ZNFX1
Column: 10549_2015_3443_MOESM5_ESM.xlsx-Etop_H_vs_L-Unnamed_1
Caption: Supplementary material 5 (XLSX 18 kb)

Paper: PMC4452580
